Paper: PMC8913900
Source: Rummagene, which extracts columns of genes from supplementary tables. Genes are given as human symbols even where the study used another organism, and not in the table's order.

Column: fonc-12-835074.nxml--Variable
Caption: The 33 co-expressed mRNAs were subjected to univariate and multivariate analyses ( **Table 3**)  Univariate and multivariate Cox regression analysis of the 33 co-expressed mRNAs in BLCA patientsβCENPUCCNB1KIF18ABUB1BERCC6LCDC20BUB1CCNB2AURKBBIRC5CDCA8CENPACENPECDK1CDCA5CENPFCENPOCENPKCENPHDSN1KIF2CMAD2L1INCENPESPL1NDC80NUF2SGO2SGO1PLK1SKA1SPC25ZWINTZWILCH
Genes (33): AURKB BIRC5 BUB1 BUB1B CCNB1 CCNB2 CDC20 CDCA5 CDCA8 CDK1 CENPA CENPE CENPF CENPH CENPK CENPO CENPU DSN1 ERCC6L ESPL1 INCENP KIF18A KIF2C MAD2L1 NDC80 NUF2 PLK1 SGO1 SGO2 SKA1 SPC25 ZWILCH ZWINT
